Paper: PMC8631356
Source: Rummagene, which extracts columns of genes from supplementary tables. Genes are given as human symbols even where the study used another organism, and not in the table's order.

Column: fonc-11-778492.nxml--Altered_Player
Caption: we hereby summarize the association between factors related to iron metabolism and prognosis ( **Table 2**)  Iron regulators in cancer prognosisTFR1TFR2FPN1STEAP3STEAP1STEAP2STEAP4HepcidinFTLDMT1HAMP
Genes (8): FTL SLC40A1 STEAP1 STEAP2 STEAP3 STEAP4 TFR2 TFRC
